Paper: PMC4650918
Source: Rummagene, which extracts columns of genes from supplementary tables. Genes are given as human symbols even where the study used another organism, and not in the table's order.

Column: 12861_2015_89_MOESM2_ESM.xlsx-Supplemental_Table-Unnamed_0
Genes (655): A1CF, ABCB10, ABCC12, ABCC4, ABHD14B, ACAD11, ACADL, ACE, ACMSD, ACP6, ACSS1, ACTA2, ADAMTS1, ADAMTS13, ADAMTS3, ADAMTSL1, ADD2, ADGRG6, ADH5, ADIPOR2, AGMAT, AGO2, AGPAT4, AHCY, AHCYL2, ALAD, ALAS2, ALDH1L1, ALDH4A1, ALDH8A1, ALDOB, ALLC, ALX1, AMDHD1, ANGPTL1, ANGPTL6, ANGPTL7, ANKS4B, APOC2, AQP1, AR, ARG1, ARG2, ARHGAP24, ARHGEF26, ARHGEF5, ARL10, ARL5C, ARMC5, ASB9, ASPA, ASZ1, ATF3, ATG2A, ATG9B, BAG2, BCL9, BHLHE41, BICRA, BLVRB, BNIP3, BRD8, BTC, BTG3, BUB1, C1QTNF6, CA2, CABLES1, CAD, CALCOCO2, CASP8AP2, CCDC112, CCDC117, CCDC18, CCDC28A, CCDC77, CCN1, CCN2, CCNG2, CD2, CD276, CD2AP, CDC25B, CDH11, CDH13, CDH26, CDH3, CDKL5, CDKN1A, CDKN2B, CEBPB, CERS1, CFTR, CH25H, CHAC1, CHAC2, CHAD, CHGB, CHP2, CHRDL2, CHST6, CKAP2, CKB, CLASRP, CLGN, CLU, CMBL, CMKLR2, COBL, COL12A1, COL1A2, COL4A1, COL4A2, COL5A1, COL6A1, COL6A6, COL9A3, CPNE3, CPOX, CPZ, CREB3L3, CRIM1, CRYBB1, CRYM, CSAD, CTNND1, CTSH, CYP24A1, CYP27A1, DAPK3, DAZAP1, DCN, DDIT3, DECR2, DEDD2, DENND2B, DHH, DHRS1, DHRS11, DHX30, DHX58, DIO2, DIO3, DIPK1C, DLGAP5, DMGDH, DMTN, DNAJA4, DNAJB2, DNAJB5, DNASE1, DPEP1, DPP4, DTNA, DUSP16, DUSP2, DUSP4, DUSP5, DUSP8, E2F2, E2F4, EDN1, EGFR, EGR1, EGR3, EIF2AK1, ELOVL7, EML1, EMX2, EPCAM, EPDR1, EPS8, EPS8L3, ERN2, EXOSC4, EXOSC6, EZR, F2RL1, F2RL2, F5, FAAH, FAH, FAHD2B, FAM110C, FASTKD1, FBLIM1, FBLN1, FECH, FETUB, FGF12, FHDC1, FHIP1B, FHL5, FIGNL1, FKBP5, FLNA, FN1, FOS, FOSB, FOSL1, FOXA3, FOXD1, FOXN3, FTCD, G6PC3, GADD45G, GALNT16, GAMT, GANC, GAREM2, GATA1, GATA3, GCLC, GCNA, GDPD2, GDPD3, GEM, GFI1B, GFPT2, GJA3, GJB4, GLIS2, GMNN, GNMT, GOLGA1, GOT1, GP1BB, GPA33, GPCPD1, GPR143, GPR146, GPR19, GPR39, GPRC5C, GRB7, GSTA5, H1-0, H3C15, HAL, HAO1, HAUS4, HAUS8, HBM, HDAC4, HDGFL1, HECTD2, HEXIM1, HIP1R, HIVEP1, HKDC1, HNF1B, HNF4A, HOGA1, HOMEZ, HSD17B6, HSF2BP, HSPA1A, HSPA4L, HSPB7, HTR1F, HUNK, HUS1B, HYCC2, IBTK, ID1, ID4, IER2, IFI27L1, IFRD1, IGFBP3, IKBIP, IL11RA, IL12RB2, IL17RE, IL1B, IL2RB, IMPDH2, IP6K2, IRAG1, IRS2, ISCA1, ISG15, ISYNA1, ITGA2B, ITGA5, ITGB8, JADE1, JUN, JUND, KANK3, KCNAB1, KCNJ8, KCNMB4, KCNS1, KCTD6, KIAA0319L, KLF1, KLF9, KLK13, KMT5C, KREMEN1, KRT18, KYAT1, LACC1, LAD1, LAMA4, LAMB2, LBH, LGR4, LIMK2, LIPH, LMBR1L, LMCD1, LMO2, LONP2, LPL, LRP1, LRP5, LRRC32, LRRN4, LTA, LTBP2, LTBP3, LZIC, MACC1, MAP1LC3C, MAP3K13, MAPK6, MAT1A, MBD5, MCM3, MCM5, MDM2, MEOX1, MERTK, MGAT4B, MGLL, MIA2, MIB2, MMP2, MMP9, MOCOS, MPP1, MRC2, MSRB3, MSX1, MTHFR, MTMR6, MXRA5, MYLK, MYO1D, NALCN, NCK2, NCOA4, NDE1, NDNF, NEDD4L, NES, NFKBIZ, NFX1, NFXL1, NIT1, NOL8, NOSTRIN, NPAS2, NPHS2, NR1D1, NR4A3, NSDHL, NT5DC1, NUAK2, NUP37, NUP43, NUP58, NUP62CL, NXN, NYNRIN, OAT, OSBPL7, OTUD3, P3H1, P3H2, PABIR2, PALB2, PAMR1, PARD6A, PARD6B, PARP12, PCBP3, PCK1, PCSK7, PDE11A, PDE3A, PDE4D, PDGFRA, PDLIM1, PDLIM2, PDLIM7, PDZK1, PELI2, PER1, PER3, PHC1, PHF12, PHLDA2, PIGQ, PIM2, PIM3, PIPOX, PITHD1, PLA2G15, PLD4, PLEK2, PLEKHA4, PLEKHG6, PLEKHN1, PLOD2, PMPCB, POGLUT1, PPARG, PPFIA1, PPFIA3, PPFIBP1, PPM1H, PPOX, PPP1R10, PPP1R15B, PPP2R5B, PRDM10, PRDM15, PRDX2, PRKRIP1, PRODH2, PROM2, PROS1, PRR18, PRR5, PSEN1, PTER, PTGFRN, PTGS1, PTHLH, PTPN13, PTPN14, PTPN3, PTPRK, PUS1, PYROXD2, RAB20, RAB31, RAB38, RAB6A, RALGDS, RASAL3, RASD1, RAVER1, RBM38, RCN3, REG3G, RELA, RELB, RELL2, RELT, REST, RFC1, RFESD, RHAG, RHBDL2, RHBG, RHD, RHOBTB3, RIF1, RIMKLA, RIOK3, RIPOR3, RNF19B, RPTOR, RRM2, RSAD2, RUFY1, RUSC2, SAE1, SAMD4A, SAMD7, SAT2, SCUBE3, SERPINE1, SERPING1, SESN1, SESN2, SFMBT2, SGCE, SGSM3, SH2B2, SH2D2A, SH2D6, SHBG, SHC4, SHF, SHROOM1, SIM1, SKP2, SLC10A4, SLC12A4, SLC14A2, SLC15A2, SLC16A11, SLC16A2, SLC16A4, SLC1A4, SLC22A2, SLC24A3, SLC25A20, SLC25A22, SLC25A25, SLC25A37, SLC25A39, SLC25A45, SLC26A1, SLC26A2, SLC27A4, SLC2A11, SLC35E4, SLC36A1, SLC38A4, SLC38A6, SLC3A1, SLC47A2, SLC49A4, SLC5A1, SLC5A10, SLC5A2, SLC5A6, SLC5A9, SLC60A2, SLC66A1, SLC7A13, SLC7A2, SLC7A8, SLC7A9, SLC8B1, SLC9A3, SMAP2, SMOX, SNAPIN, SNX5, SPARC, SPART, SPDL1, SPEG, SPTB, SPTLC3, SQSTM1, SREK1, SSPN, SSX2IP, ST3GAL5, ST8SIA1, STAB1, STAT2, STAT3, STK40, STOX1, SULF1, SULT2A1, SUSD2, SVEP1, SWT1, SYCP1, SYNC, SYNPO2, SYT8, TAL1, TBC1D17, TBL2, TCEA2, TDO2, TET3, TGFB1I1, THAP11, THAP12, THAP4, THBS1, TIFA, TIMM10, TIMP3, TJP1, TK1, TM9SF4, TMC5, TMEM145, TMEM150B, TMEM174, TMEM185A, TMEM205, TMEM38A, TMEM53, TMOD4, TMT1A, TNFAIP3, TNFRSF13B, TOB2, TOX2, TP53INP2, TPM4, TPX2, TRAF3IP3, TRAF6, TRIB1, TRIM9, TRMT2B, TSC22D3, TSKU, TSPO, TTLL10, TTYH1, TUBB1, U2AF1, UAP1, UBE2B, UBTD1, UGDH, ULK2, UNG, UPP2, UROC1, UROD, UROS, USP1, USPL1, VANGL2, VASN, VCAM1, VDAC3, VGLL3, VIM, VPS37A, VPS41, VPS50, VWF, WBP4, WSB2, XRCC5, YJEFN3, ZBTB11, ZBTB21, ZFAND2A, ZFAND5, ZFYVE26, ZNF296, ZNF365, ZNF385A, ZNF503, ZNF703, ZYX

Column: 12861_2015_89_MOESM2_ESM.xlsx-Supplemental_Table-Unnamed_5
Genes (1017): A1CF, ABCB10, ABCC12, ABCC4, ABCG2, ABCG4, ABHD14B, ABHD8, ABRACL, ACAD11, ACADL, ACE, ACLY, ACMSD, ACP6, ACSF2, ACSS1, ACTA2, ADAM10, ADAM12, ADAMTS1, ADAMTS13, ADAMTS3, ADAMTS8, ADAMTSL3, ADD2, ADGRG6, ADH5, ADIPOR2, ADK, AFDN, AGMAT, AGO2, AGPAT4, AHCY, AHCYL2, AKAP12, AKR1B10, ALAD, ALAS2, ALDH1L1, ALDH4A1, ALDH8A1, ALDH9A1, ALDOA, ALDOB, ALLC, ALPK3, ALPL, ALX1, AMDHD1, AMOTL2, ANGPTL1, ANGPTL6, ANGPTL7, ANK1, ANKIB1, ANKRD10, ANKS4B, ANXA2, AP1S3, APH1A, APLNR, APOE, APOH, AQP1, AR, ARG1, ARG2, ARHGAP24, ARHGAP35, ARHGAP4, ARHGEF10L, ARHGEF16, ARHGEF5, ARL10, ARL5C, ARMC5, ASB5, ASMT, ASPA, ASZ1, ATCAY, ATF3, ATF4, ATG2A, ATG4D, ATP1B3, ATP2B3, ATP6V0A1, BAG2, BAX, BCL11A, BCL9, BCO2, BDKRB2, BHLHE41, BICRA, BIRC2, BLVRB, BNIP3, BRD8, BTBD6, BTC, BUB1, C1QTNF6, C7, C7orf25, CA2, CA4, CABLES1, CACNA1H, CACNA2D2, CAD, CALB2, CALCOCO2, CAMK1D, CARD11, CARTPT, CASP10, CAVIN1, CBARP, CCDC117, CCDC18, CCDC28A, CCDC62, CCDC77, CCL26, CCN1, CCN2, CCNG2, CD2, CD22, CD247, CD276, CD2AP, CD74, CDC25B, CDC42EP1, CDC42EP4, CDH1, CDH11, CDH12, CDH13, CDH26, CDHR2, CDKL5, CDKN1A, CDKN2A, CDR2L, CEBPB, CEP131, CEP85L, CERS1, CES5A, CFTR, CGN, CH25H, CHAC1, CHAC2, CHAD, CHP2, CHRDL2, CHST6, CIART, CKAP2, CKB, CLASRP, CLDN11, CLDN3, CLDN5, CLDN9, CLGN, CLIC5, CLU, CLUH, CMBL, CMKLR2, CNN1, COBL, COL12A1, COL1A1, COL1A2, COL4A1, COL4A2, COL5A1, COL5A2, COL5A3, COL6A1, COL6A5, COL7A1, COL8A1, COL9A1, COL9A3, COLEC12, CPED1, CPNE3, CPOX, CPZ, CRABP1, CRACDL, CREB3L3, CRIM1, CRIP2, CRYBB1, CRYM, CSAD, CSRNP1, CSRP1, CTNND1, CWF19L2, CXXC1, CYB561A3, CYP1A1, CYP24A1, CYP27A1, CYP2D6, CYP3A4, CYP3A43, CYP7A1, CYP7B1, CYTH3, CYTH4, DAB1, DAB2IP, DAPK3, DAZAP1, DCN, DDIT3, DECR2, DEDD2, DEF6, DENND2B, DHDH, DHRS1, DHRS9, DHX30, DHX58, DIO2, DIO3, DIPK1C, DLGAP5, DMGDH, DMTN, DNAI1, DNAJA1, DNAJB1, DNAJB2, DNAJB5, DNAJB9, DNASE1, DOCK9, DPEP1, DPP4, DPP9, DSG2, DSPP, DTNA, DUSP16, DUSP2, DUSP4, DUSP5, DUSP8, E2F2, E2F4, ECM1, EDN1, EEF1A1, EEIG2, EFEMP2, EGFR, EGR1, EGR2, EGR3, EHD2, EIF2AK1, ELOVL7, EMILIN2, EML1, EMX2, EPCAM, EPDR1, EPOR, EPS8, EPS8L3, ERICH3, ERN2, ESR2, ESRRB, EVPL, EXOSC4, EXOSC6, EZR, F2RL1, F2RL2, F3, F5, FAAH, FAH, FAHD2A, FAIM2, FAM110B, FAM171A2, FAM20C, FAM219A, FAM53B, FASTKD1, FBLIM1, FBLN1, FECH, FETUB, FGD5, FGF12, FGFR1, FHDC1, FHIP1B, FHL3, FHL5, FIGNL1, FILIP1L, FKBP5, FLNA, FN1, FNDC3B, FNDC4, FOS, FOSB, FOSL1, FOXA3, FOXD1, FOXO1, FST, FTCD, FTH1, FYCO1, FZD8, FZD9, G6PC3, G6PD, GAB1, GADD45A, GADD45B, GADD45G, GALNT16, GAMT, GANC, GAREM2, GATA1, GCGR, GCLC, GCNA, GDPD3, GEM, GFI1B, GFPT2, GGT7, GHR, GJA3, GJA9, GJB5, GLIS2, GMNN, GNA12, GNA15, GNMT, GOLGA1, GOT2, GP1BB, GPA33, GPAT3, GPATCH2, GPCPD1, GPR141, GPR143, GPR146, GPR19, GPR39, GPRC5C, GPSM2, GPT, GRAMD2A, GRB10, GRB7, GSTA1, GTPBP2, GULP1, H1-0, H1-5, H2AC21, H2BC5, HAL, HAO1, HAUS4, HAUS8, HBE1, HBEGF, HBM, HBZ, HDAC4, HECTD2, HEXIM1, HHATL, HIF3A, HIP1R, HIVEP1, HIVEP2, HKDC1, HLA-DQA1, HLA-DQB1, HMBOX1, HMBS, HNF4A, HOGA1, HOMER1, HOXA10, HS6ST3, HSD17B12, HSF2BP, HSP90AA1, HSPA1B, HSPA4L, HSPB7, HTR1F, HUNK, HUS1, HYCC2, IBTK, ID1, ID4, IDH1, IER2, IFI27L2, IFRD1, IGFBP1, IGFBP3, IGFBP6, IKZF1, IL11RA, IL12RB2, IL17RA, IL17RE, IL1B, IL22RA2, IL2RB, ILDR1, IMPDH2, INAVA, INHBA, INSR, IP6K2, IQSEC2, IRAG1, IRS2, ISCA1, ISG15, ITGA4, ITGA5, ITGB3, ITGB8, JADE1, JAGN1, JARID2, JUN, JUNB, JUND, KANK3, KCNAB1, KCNJ8, KCNK3, KCNK5, KCNS1, KCTD6, KDM6B, KDM7A, KEL, KHDRBS1, KHNYN, KIAA0319L, KIAA1755, KIF3B, KLF11, KLF9, KMT5C, KREMEN1, KRT18, KYAT1, LACC1, LAD1, LAMA4, LAMB2, LBH, LDLR, LECT2, LGALS3, LGR4, LIMA1, LIMK2, LIPH, LMBR1L, LMCD1, LMO2, LMOD1, LONP2, LPIN1, LPL, LRP1, LRRC17, LRRC32, LRRN4, LTA, LTBP1, LTBP3, LZIC, MACC1, MAFB, MAP1LC3C, MAP3K13, MAP3K7CL, MAPK6, MARCKSL1, MAT1A, MATN1, MBD3, MBD6, MCM3, MCM5, MCTP2, MDFI, MDM2, MEOX1, MERTK, MFGE8, MGAT4B, MGLL, MIB1, MID1IP1, MIDEAS, MIMS2, MISO1, MITF, MMP14, MMP2, MMP9, MPP1, MPP3, MRC2, MSN, MSRB3, MST1R, MSX1, MT1F, MTARC2, MTHFR, MTMR6, MUC13, MVB12B, MXRA5, MYH10, MYLIP, MYLK, MYO18A, MYO1C, MYO1D, MYO5A, MYOF, MYT1L, NALCN, NCAM1, NCK2, NDE1, NDEL1, NDNF, NEDD4L, NEDD9, NES, NFAT5, NFKBIA, NFKBIZ, NFX1, NFXL1, NHERF2, NHERF4, NHLRC2, NIT1, NMRK1, NMT1, NOL8, NOSTRIN, NOXO1, NPHS2, NPR1, NR1D1, NR1D2, NR4A1, NR4A3, NRG2, NSDHL, NT5DC4, NUAK1, NUAK2, NUP37, NUP43, NUP58, NUP62, NXN, OCLN, OLFML2B, OSBPL7, OTOL1, OTUD3, P3H1, P3H2, PABIR2, PACSIN1, PAFAH1B1, PALB2, PAMR1, PANK1, PANX1, PAPSS2, PAQR4, PARD6A, PARD6B, PARP12, PAWR, PBLD, PCBP3, PCDH18, PCK1, PCSK5, PCSK7, PDE11A, PDE3A, PDE4D, PDGFB, PDGFRB, PDLIM1, PDLIM2, PDLIM7, PDZK1, PELI2, PER1, PER3, PHACTR4, PHC1, PHF12, PHF20, PHLDA2, PHLDB2, PHYHIPL, PIGQ, PIM2, PIM3, PIPOX, PITHD1, PLA2G15, PLA2G3, PLD3, PLEK2, PLEKHA4, PLEKHG5, PLEKHG6, PLEKHN1, PLIN2, PLOD2, PLPP2, PLXNB2, PMPCB, POGLUT1, POGZ, POU2F2, POU3F3, PPARG, PPFIA2, PPFIA3, PPFIBP1, PPM1H, PPOX, PPP1R10, PPP1R14A, PPP1R15B, PPP2R5B, PRDM1, PRDM10, PRDX2, PRF1, PRICKLE1, PRKCB, PRKCD, PRKG1, PRKRIP1, PRODH2, PROM2, PROS1, PRR18, PRR5, PRSS21, PRXL2A, PSEN1, PTER, PTGFRN, PTGS1, PTHLH, PTPN2, PTPN21, PTPN3, PTPRK, PTPRS, PTTG1IP, PTX3, PUS1, PXN, PYROXD2, RAB11FIP4, RAB20, RAB31, RAB38, RAB6C, RALB, RALGDS, RAPGEF2, RAPGEF5, RAPH1, RASAL3, RASD1, RASSF7, RBM24, RBM38, RBMS1, RCN3, RDH10, RELA, RELB, RELL2, RELN, RELT, REST, RETSAT, RFC1, RFESD, RGL3, RHAG, RHBDL2, RHBG, RHD, RHOBTB3, RIF1, RIMKLB, RIOK3, RIPOR3, RMC1, RNF19B, RPS27, RPTOR, RRBP1, RRM2, RSAD2, RSF1, RTKN, RUFY1, RUSC2, RUSF1, RYR1, S100A10, SACK1H, SAE1, SAMD4A, SAMD7, SAT1, SAT2, SCART1, SCG2, SCN4B, SCUBE3, SEMA3G, SERPINA10, SERPINB6, SERPINE1, SERPING1, SESN1, SFMBT2, SGCE, SGSM3, SH2B2, SH2D6, SH3BP5, SHBG, SHC1, SHF, SHROOM1, SIM1, SKP2, SLC10A4, SLC11A2, SLC12A4, SLC13A5, SLC14A2, SLC15A2, SLC16A10, SLC16A12, SLC16A13, SLC16A4, SLC1A4, SLC20A1, SLC22A2, SLC22A6, SLC22A8, SLC24A3, SLC25A18, SLC25A20, SLC25A25, SLC25A29, SLC25A37, SLC25A38, SLC25A39, SLC25A47, SLC26A1, SLC26A2, SLC27A4, SLC29A1, SLC2A11, SLC35E4, SLC36A1, SLC38A4, SLC38A6, SLC3A1, SLC43A2, SLC44A2, SLC47A1, SLC49A4, SLC4A1, SLC4A4, SLC5A1, SLC5A10, SLC5A2, SLC5A3, SLC5A6, SLC5A9, SLC60A1, SLC66A1, SLC6A16, SLC6A18, SLC6A19, SLC6A6, SLC7A13, SLC7A2, SLC7A8, SLC7A9, SLC8B1, SLC9A1, SLC9A3, SLIT1, SMAP2, SMARCD3, SMOX, SMTNL2, SNAPIN, SNX18, SNX19, SORBS2, SOSTDC1, SOX9, SPARC, SPART, SPDL1, SPEG, SPINT1, SPSB4, SPTAN1, SPTB, SPTBN1, SPTLC3, SQSTM1, SREK1, SRF, SSPN, SSUH2, SSX2IP, ST14, ST3GAL5, ST8SIA1, ST8SIA3, STARD13, STAT2, STAT3, STK40, STMN1, STOX1, STXBP6, SULF1, SULT1A1, SULT2B1, SUSD2, SUV39H1, SWSAP1, SWT1, SYAP1, SYCP1, SYNC, SYNGR2, SYNPO2, SYT8, SYTL2, TAL1, TAX1BP1, TBC1D17, TBCEL, TBL2, TCEA2, TCIM, TDO2, TEAD1, TEAD3, TENM3, TET3, TFRC, TGM1, THAP11, THAP4, THBS1, TIFA, TIMM10, TIMP2, TJP1, TK1, TLCD3B, TM9SF4, TMC5, TMEM145, TMEM150B, TMEM174, TMEM205, TMEM26, TMEM267, TMEM38A, TMEM53, TMOD4, TMT1A, TNFAIP3, TNFRSF10A, TNFRSF21, TNIK, TNNT3, TNS1, TNS2, TOB1, TOB2, TOX2, TP53BP2, TP53INP2, TPM4, TPX2, TRAF3IP3, TRAF6, TRIB2, TRIM9, TRMT2B, TRPC6, TSKU, TSPAN13, TSPO, TTC39A, TTLL10, TTYH1, TUBB1, TWNK, TWSG1, TYR, U2AF1, UAP1, UBTD1, UCP3, UGDH, UGT2A1, UNG, UPP2, UROC1, UROD, UROS, USP1, USP2, USP43, USP53, USPL1, VANGL2, VASN, VCAM1, VDAC3, VGLL3, VIM, VPS37A, VPS41, VPS50, VSIG8, VWF, WASL, WBP4, WIPI1, WNT2B, WSB2, WT1, XKR8, XRCC5, ZBTB11, ZBTB21, ZFAND2B, ZFAND5, ZFYVE26, ZNF292, ZNF296, ZNF365, ZNF385A, ZNF395, ZNF503, ZNF703, ZNF800, ZYX
